Paper: PMC5447490
Source: Rummagene, which extracts columns of genes from supplementary tables. Genes are given as human symbols even where the study used another organism, and not in the table's order.

Column: v1.xml-Table_1-Disease
Genes (18): CNBP, DMPK, PPP2R2B, ATN1, ATXN3, ATXN7, COL8A2, AFF2, AR, CACNA1A, TWNK, JPH3, HTT, FXN, ATXN1, TBP, NOP56, ATXN10
